Source: Rummagene, which extracts columns of genes from supplementary tables. Genes are given as human symbols even where the study used another organism, and not in the table's order.

Genes (7): ACTA2, ACTN1, MYH1, MYH11, MYH14, MYH3, MYH8
Column: ijms-26-06594.nxml-Table_2-Gene

Genes (9): CADPS, COL19A1, COL1A1, COL1A2, COL25A1, FKBP5, MKX, THBS4, UCP3
Column: ijms-26-06594.nxml-Table_4-GENE_SYMBOL

Paper: PMC12294368
